Gene lists read by software from the paper's tables and supplementary files (Rummagene). Names were converted to human gene symbols, whatever the organism studied; row order is not kept.

Genes (9): ALDH1A2, BUD13, CELSR2, CETP, IFT172, LDLR, LPL, PCSK9, TOMM40
Column: 41467_2019_11023_MOESM3_ESM.xlsx-Figure_3-Unnamed_7
Caption: Source Data

Paper: PMC6616627
